Paper: PMC11246505
Gene lists read by software from the paper's tables and supplementary files (Rummagene). Names were converted to human gene symbols, whatever the organism studied; row order is not kept.

Column: 41467_2024_50026_MOESM7_ESM.xlsx-Supplemental_Data_3-gozila_gene
Genes (10): APC BRCA1 CCND1 EGFR FGFR2 MAPK1 MTOR NF1 NOTCH1 TP53

Column: 41467_2024_50026_MOESM7_ESM.xlsx-Supplemental_Data_3-scrum_gene
Genes (71): AR ARID1A ATM ATRX BAP1 BRCA1 BRCA2 BTK CBL CCND2 CD274 CDK12 CDK2 CDKN2A CDKN2B CHEK1 CREBBP CTNNB1 FANCA FANCD2 FANCI FBXW7 FGF19 FGF3 FGFR1 FGFR4 FLT3 IGF1R JAK3 KIT KRAS MAGOH MLH1 MRE11 MSH6 MYC MYCL MYCN MYO18A NBN NF1 NOTCH1 NOTCH2 NOTCH3 NRAS NTRK1 NTRK3 PDCD1LG2 PDGFRB PIK3CA PIK3R1 PMS2 POLE PPP2R1A PTCH1 PTEN RAD50 RAD51B RAD51C RAD51D RB1 RET RNF43 SETD2 SLX4 SMAD4 SMARCA4 SRC TP53 TSC1 U2AF1
